Paper: PMC7933708 (part 3 of 5)
Gene lists read by software from the paper's tables and supplementary files (Rummagene). Names were converted to human gene symbols, whatever the organism studied; row order is not kept.

Column: mmc2.xlsx-Ds-target
Caption: in Figure S3. The original data of the 15 ceRNA networks are shown in **Data S1**  Data S1. Original data of the 15 ceRNA networks
Genes (1368): LRP4, ANXA1, HOXB7, CD164, BAMBI, TGFBI, GALNT7, PTPA, HOXC13, E2F5, FAF1, MTRR, SPI1, RCAN1, CGN, CORO1A, MSH3, BIRC2, FBN2, FOXP1, CHD9, S100B, VAMP2, PURA, SLC35A4, ATM, PRIMPOL, CDK2, CCL4, SNCA, TIAM1, MYLIP, ISCU, PAFAH1B2, RAB2A, PPM1D, HDHD2, SELE, PLEKHA8, IGF2R, DLL1, MMS19, GNAI2, JAZF1, BMP7, DPY19L1, LDOC1, RAB23, FXR2, SLC16A10, HMGA1, MAP3K8, SLC45A3, RAB5C, ZBTB18, SIAH1, AP2A1, WNT3A, ERLIN2, ARL10, RAB40B, TP53, SESN1, PPIF, PHKB, TP53INP1, HPF1, HOXA5, HLA-G, GTF2H1, IL1B, ODR4, IFRD2, ING4, PGC, SCAMP3, NKIRAS2, ENOSF1, SACM1L, DIABLO, IBSP, POM121, PRKG1, MRPS27, GRIA1, UBQLN1, POLD2, GEMIN7, MYO6, SLC7A11, RHOA, ATRX, MAFG, ADAMTS9, UBE2I, AGO1, FNDC3B, JARID2, ERBB4, FZD1, TIA1, TIMM8A, QSOX2, AP1S2, IGF1R, RECK, PDLIM5, CHRNB1, AKT1, SCAMP1, AHR, SYPL1, PTPRO, COIL, SNX1, SERBP1, PHC2, ABCC1, HOXA11, ICOS, F2, ROCK2, SLC25A40, CPNE6, IKBKE, SLC35F6, TMED10, ZAP70, ADSS2, SCYL1, BIRC6, UBAP1, HRAS, ARNT, SFPQ, FAS, AMIGO2, NAA15, TNFSF9, RDH10, TBCA, NPAT, NACC1, PROX1, STX7, DNMT3B, RFX1, NPC1, MYB, CDK2AP1, MMP24, PSAT1, CASP7, IFNGR1, E2F2, AP2M1, TRABD, SPRY1, BCL2L2, MAPRE2, DICER1, GTF2I, SMAD1, CAPZA1, PRKCE, VEZF1, ARF4, CYP51A1, EIF4EBP1, SDCBP, YY1AP1, TOMM34, NFIA, RPL29, PPP1R7, RAB6A, PEX11B, SLC15A1, CDCP1, BACH1, GLCCI1, MAN1A1, RET, AGTR1, NF1, MAPK14, CEMIP2, GPR160, MRM1, ELAVL1, NOB1, LTN1, EDEM3, RASGRP1, PTRH1, GGCT, IER3, CDC6, CPAP, CRKL, AGO3, KCNS3, POGLUT3, PHLDB2, GDE1, MPDU1, MRPL20, CUL4B, SNAI2, DLG5, RAI14, RACGAP1, POLE3, CASP3, ARL5B, PTK2, DHX40, BET1, BBC3, CFH, MTX3, CREBL2, NCOA3, CBX1, EGR2, HELLS, SLC4A10, MAD2L1, STAT3, TOPORS, COL3A1, GRPEL2, SP1, PGM1, BMF, PPM1A, ROBO2, DET1, SLC38A1, MXI1, HIPK2, ZNFX1, FARP1, ASXL2, MMP23B, ACP2, HOXB8, MYO10, GRIN2A, HOXA9, CNOT4, PSMG1, ID2, SOCS3, ACTR1A, ZNF622, SMAD4, GDAP1, SPRY2, KRAS, NOTCH1, HARS1, MRPS24, GATA4, APC, CDK4, CIAO2A, MAP3K9, SOX2, DACT3, EID1, HNRNPM, SRPRA, HYAL3, SNAP29, LAMTOR2, ARID2, CLDN1, LIN28A, ARPC5L, ATP5F1B, CRK, RAD51C, SEC62, EIF4A2, GADD45A, PTPRJ, SLC75A1, SNAP23, UAP1, KPNA3, IRF4, IL1R1, NUMB, VCAM1, GLI1, HES1, EIF2S1, SMAD5, CAPRIN1, MMP16, SPARC, KRT5, ALG3, WIPF1, GSK3B, HACE1, EDEM1, P4HA2, PLXND1, ERMP1, EGR1, ID3, CCDC197, CPNE8, ARL2, SLC38A5, NPTX1, NR2E1, SRSF1, PLOD3, IL10, BDNF, MPZL1, MAPK9, TGFBR2, GFPT1, ARHGEF3, CSF1, AKAP8, CSNK1D, SYNE2, SSR1, RRM2, PDGFB, TLE4, CHIC2, TJP1, KLF5, CTNNB1, DPH1, ENTPD3, PSME3, VPS39, TWF2, RHOT1, THEM4, TNFRSF10B, CCR1, INSM1, GPR137B, PLAT, HNRNPDL, SPCS3, CCND1, GPD1, RAB9B, SLC39A10, CDCA7, MTA2, TNFSF11, TMOD3, NHERF2, KLK6, RARG, MAP3K2, ABCE1, NFE2L1, TFG, DNAJB4, CHD1, CYP1B1, RCN2, DENND6A, WNT5A, TYMS, ISYNA1, ITCH, CD40, ADPGK, TNRC6A, TSPAN3, IRAK1, GORASP2, PNP, ARL15, ITGA5, GPX7, DEMA1, CDH1, MAP3K1, PDK1, KLK10, TP63, IL32, PNPLA6, CDKN1C, VEGFA, DFFA, POLE4, KCNMA1, UGP2, DNMT1, PTPRN2, CPT1A, RXRB, LUZP1, CRIM1, ERBB3, PTEN, ARFIP2, FMNL2, ZNF652, YY1, MED1, CD46, ACADM, TAB2, C1D, ARPC5, MAGEA3, JAK2, CARD8, SLC7A1, XPA, KIDINS220, SMAD2, NF2, RHEB, BNIP3, VMA22, CCNE2, ARID3A, MAP3K12, ACTN1, CDK5RAP3, BCL6, SP4, NOVA1, ATAT1, CD44, GLUL, PRKAR2A, TNFRSF10A, RNF144A, TENM2, RBM19, HSF2, E2F6, MLLT1, LAMTOR3, HIVEP2, CDK10, NCAM1, FOXO3, SLC25A24, MAP2K1, MRE11, FGF7, CHPF2, PABPC1, SELENOI, DDAH1, PMS1, BRCA1, EIF4A1, RHOG, PLEC, RAN, MEF2C, ABCG2, ARHGDIA, DDIT4, CDKN1B, PDGFRB, BNIP2, ITGB8, COL1A2, TXNDC12, TLR4, JADE1, P2RX7, TAC1, CHEK1, XBP1, BARD1, ANLN, PDCD6, PLAUR, CREB1, ULK3, FGA, NIT1, ITGA9, MYRF, HPN, KIZ, APAF1, MEF2D, IRS1, TOM1, KBTBD2, DCX, CCNE1, CCKBR, ZEB2, EZR, MSN, POU2F2, UBE2Q1, UBE2V1, GOLGA5, LIF, DHFR, PLCXD2, ZMPSTE24, UHRF2, UBE2S, KLF4, CXCL12, ACVR1B, LOXL2, C20orf204, TFRC, FMOD, ZNF763, DOCK4, RAB1B, RUNX2, CHORDC1, SMARCB1, TGFB2, RDX, NAA25, ITGA11, PDE3A, PHF20, HNRNPK, RBL2, CA12, CLOCK, PERP, NAA40, E2F1, POU5F1, IMPDH1, MTDH, CDC7, SNAI1, CBFB, MMS22L, SEC23A, SOD2, FGFR1, PXDN, SPOUT1, BMI1, DPP7, OSGEPL1, FEN1, SEL1L, GTPBP3, CCL1, ABCA1, LATS2, PIM1, WDFY1, TP53BP2, RAF1, PDCD4, NEDD4, CDH2, HMGA2, TPPP3, OTULINL, EIF4E, FGG, USF2, BCAT1, ZFP36L1, BIRC3, NRAS, KIF22, ST14, SRGAP1, ACVR1, SLC25A32, CD40LG, SERPINB5, RPS7, TMC7, NOTCH4, CEBPA, UVRAG, TMCO1, LY6K, UTP15, TNFAIP3, IRS2, TSHZ3, RB1, WDR6, HNF4A, P4HB, HOMER2, PKMYT1, ESR1, SIRT1, CASP6, PRAF2, KAT2B, PISD, DUSP23, CLINT1, BRPF3, TMEM87A, RBM8A, PANX1, TCF4, NUDT19, MLH1, KIT, EMP1, ATAD3B, TTC9C, PTPN1, CDX2, CTLA4, FGB, UBE2J1, SLC25A1, CUL3, MKNK2, DAP, MDM4, PIGR, IGF2BP1, TGIF2, MSH2, CCN1, ATP2A2, DLC1, CORO2B, SEH1L, ATG3, TMEM41B, THBS1, TOB2, AKAP9, PARP8, TMEM184B, TMT1A, CYP1A1, WDR44, GPAM, MLEC, ERBB2, VTI1B, PLK2, TRMT1, ZNF384, IL1RAP, CTNNBIP1, SOX5, PRDM1, INPP5D, MCL1, IGFBP3, RPIA, PKD2, TPM2, RARS1, RCOR1, PICALM, ABL1, ITGA2, PAK1, ICAM1, ODC1, E2F3, NXN, IKBKB, RAC1, IL11, CCNJ, PCDH8, ROCK1, TGFBR1, CDK8, LPL, PPP3CA, API5, RTL1, NT5DC1, YIF1B, FABP4, MED16, PIAS1, NR4A2, IDH1, ARHGAP32, PTPN7, PTGS2, TNPO1, SKI, RPP38, TP53I11, CBX5, ERCC8, ARID1A, BCL7A, CCNF, CXCR4, MAPK1, CASC3, AFF1, HMOX1, TUSC2, FOSB, MAP1A, DNAJC19, PELI1, PTGFRN, FAM3C, RGS2, NOTCH2, NUCLEOLIN, CARHSP1, KLF13, INPPL1, RAB22A, DERL1, RBM4, TWF1, CASR, CAMTA1, ETS1, EHD1, S100A9, RAB28, ERC1, KIF23, LACTB, AKAP1, DAG1, HBEGF, NEFM, PBRM1, MCM10, DHX57, HAS2, TCF12, DDX3X, DNAJB11, TCEAL1, RNASEL, KLF10, MED6, TGFBR3, SOCS2, MTNAP1, BRD3, HTR2C, CYP24A1, AURKA, RRP36, BECN1, UGDH, RUNX1, HSP90B1, EFNA1, RRM1, PTP4A3, HRH1, BCL2L11, DIPK1A, DCTPP1, ECHDC1, LYPLA2, CDCA4, PNN, PLAU, PGRMC1, WASF3, MYC, CDK5RAP1, MMP13, CUL5, TMED7, TMEM43, RFT1, SNX15, PTPN13, RABGAP1, RHOC, GALNT1, ABHD10, ABCF2, SERINC3, PPP2R2A, KREMEN2, CDKN1A, PTPRK, ATP6V1C1, MSH6, LAMC1, NCOR2, AXIN2, RAB34, IGF2, IL1A, STK3, RANBP3, TM6SF1, ATXN1, MTAP, SRSF10, EGFR, GOLPH3L, EBP, NIPBL, LIN28B, CARD19, ATP6V0A1, DTL, GPD1L, IFRD1, ACVR1C, NAMPT, MAP3K7, TM9SF3, SIGMAR1, SLC1A4, LDAH, RBL1, SOCS5, TAF9B, PHB1, SPTLC1, HTR1B, ITGB1, FLI1, CHUK, NCOA2, CDC14A, DUSP1, SERTAD2, NCOA6, MBNL1, BACE1, TAFA1, UMPS, BASP1, BTRC, ZEB1, WT1, TLR2, BCL2L1, CXCL8, BTG2, ADORA2B, CKAP4, CXCL3, LAMB3, FSCN1, MYO1E, TMEM59, TRAF6, WFS1, FBXO31, DND1, PLAGL2, GAK, TUG1, ZNF302, MAGEA2, CCNA1, TGFB1, NFKB1, IL24, MEIS2, BRCA2, CUL2, HTR3E, VAMP3, SLC38A2, CDC34, NEK4, GALT, MUC1, VOPP1, C5orf15, DUSP12, HIF1A, PCDHB10, EZH2, M6PR, AKAP12, PDCD6IP, B3GALNT1, PA2G4, ARFIP1, ZNF175, CRHBP, MGME1, GRIA2, HECTD1, UCP2, FADD, B3GALT4, UGT2B28, NUFIP2, PTAR1, TRIM71, CCNA2, GRN, MAGEA6, SIX1, CCN2, COL1A1, PDE2A, PRIM1, RASD1, RAD51, FZD3, ITGB3, RGS3, ATG9A, MYT1, RUNX3, BAK1, KLC1, HMGB1, IFIT5, TRIB3, PLK1, CLASP2, SEMA4D, NUP93, BMPR1B, RAB30, ARHGAP29, C1orf56, ANKRD46, CSRNP3, ELK3, TIMP3, TXN2, LAMTOR5, DNMT3A, SERPINE2, PTX3, CEBPG, MDH2, CPEB4, POU4F2, JUN, OMA1, USP1, PCBP1, RAD23B, ATP11C, TICAM1, GZF1, MERTK, ZNF559, FBXW7, FURIN, SQSTM1, BAP1, ABCB9, TRIP13, EGR3, REST, FUS, ELMOD2, CNOT9, SGK3, IKBIP, SLC7A5, MOSPD2, CPSF1, FOS, NCEH1, ARIH2, CTSL, SP7, NXT2, PWWP2A, RHOB, RBMS1, MEIS1, CSHL1, AGR2, CDIPT, FBN1, ZBTB10, ETV6, SERPINE1, EP300, CCND3, JUNB, SLC12A4, SERP1, SLC7A6, RP2, MAP3K10, MAOA, PIPOX, EED, SOCS4, TPI1, ALCAM, DAXX, PRPF40A, SLC35B3, FOXP3, SYCP1, G3BP1, RRP1B, TNFAIP2, DMD, MAGEA12, SLC11A2, DZIP1, SKAP2, DOCK7, CES1, CCND2, MYCBP, PPARA, DNAJB1, IL1RN, PRPF38A, NPR3, EFNA3, ELK1, CHAF1A, MLLT11, CACNA2D1, ATXN7, RRP8, ABCA8, NARS1, FNDC3A, AMMECR1, PDHA2, PTCD3, JAK1, ZFPM2, HOXD8, HERC6, MID1IP1, ATP10D, ZNF236, SMARCD2, TIRAP, PIK3R2, UGT8, SMC1A, EIF3J, SPRYD4, SMCHD1, CDKN2A, COMMD9, WNT1, CBLN2, DIPK2A, CBX7, NT5E, IPO4, SOD1, SHOC2, TERT, TMEM109, ANKFY1, TSC22D3, SMO, ANAPC16, GATA6, IL6R, DOCK5, CEP63, EYA4, THRA, MMP2, CLIC1, HSPA1A, COL15A1, DAB2IP, BCL2, RAVER2, STRN, CLU, JAG1, GFM1, STMN1, SH3BP4, KIF2A, PDGFA, PRKD2, HSDL2, CHMP2A, VDR, SLC4A7, ITPR1, LRP1, POLD1, PPAT, MSI2, ID1, ADIPOR2, CPEB2, FADS2, STAT1, RASA1, SPATS2L, MECP2, NT5C3A, CDC14B, ANPEP, TMED2, FGF2, MMP15, RAB21, CEBPB, FAR1, TUBB3, AP1S1, SLC30A1, RTN4, PRMT5, LRRFIP1, GOLGB1, KRT7, DSG2, FGFRL1, GNL3L, ESR2, TXNRD1, HSD17B12, EDNRA, NLK, MDGA1, AGO4, KIF20B, POM121C, CD276, MET, H4C1, ATF6B, PPP2R5C, DPYSL3, DNAJC27, GEMIN4, CDK6, TRAM1, DMTF1, TBCB, ACVR2A, AURKB, IFI27, PEDS1, YES1, PKN2, JUND, RELN, TSPAN8, CDC25C, PPP3R1, CXCL2, ATP2B1, ALMS1, WNK1, HSPA1B, HOXD10, NR3C1, MIS12, ABCC3, MTLN, NCAPG, AARSD1, HDAC4, RERE, PEX13, JMY, CAPG, TNC, WEE1, SEC11C, CDC42, NIPAL2, PFN2, KHSRP, ZNRD2, VPS45, DSP, SOX4, NUCB1, NCAPG2, GRM7, PIK3R4, UBE4A, SPDEF, LMNB2, VSNL1, ELAVL4, HOXA7, WDR82, CCNT2, MPRIP, PPL, EIF6, TMED3, MUC17, STAM2, TAF4B, SUFU, ZIC3, LRRC8C, LAT2, ARID4B, SUZ12, DDX5, RIDA, RING1, TCL1A, PDE12, CCL5, CDK1, NTRK3, IL6, TNFRSF6B, CDC25A, DIO3, PYM1, GPD2, H3-3B, HMGN1, ATP6V1F, SGPL1, NID1, ETS2, CASP9, SLC12A2, LIMCH1, HNRNPD, MMP1, FGFR3, EDN1, PIK3R1, CPEB3, TACSTD2, HOXA10, EPHA2, COL4A1, HIPK3, ABCC4, SETD4, MYORG, MAT2A, HOXA3, CEP72, PDGFRA, TSPYL2, G3BP2, PLAG1, GAPDH, CASP8, CIAO1, TSPYL1, HOXA1, PRRC2A, CUX1, COL4A2, TET1, CALCOCO2, CFL2, PSMD2, NAPG, NKRF, HARS2, SLC20A1, STAT5A, CTBP1, FBXW11, EHD2, YAP1, MATR3, BMPR2, UBE2F, SEC24A, PPARG, UHRF1, MAP7D1, HOXC8, SRPRB, SLC16A3, SPRED1, KCNN4, NFIB, SPPL3, STRADB, PEA15, MYCN, DCBLD2, SP3, CCNL1, PPP5C, KRT85, CNPY4, PODXL, MIB1, COL5A3, CDKAL1, NPNT, FRG1, ONECUT2, KMT2A, RAB27B, SLC35A1, PTPN12, C1QBP, TRIM32, NFAT5, CNN3, SAMD10, ATF6, MRPS33, CADM1, TPM3, SLC25A22, MBNL2, POLR2C, SFRP2, CDKN3, DLX5, TDG, MAFB, SRSF2, SOCS1, ACTG1, BGLAP, FN1, LCLAT1, THRB, PAPOLA, KRT80, ADAM12, FOXO1, ADCY6, MITF, PRRG4, CNOT8, DKK1, KDM1A, RAD52, RPS6KA5, ANAPC1, ERCC3, USO1, IRAK2, CYLD, MYOC, PRKCI, MARS2, NR1I2, MEOX2

Column: mmc2.xlsx-Ho-target
Caption: in Figure S3. The original data of the 15 ceRNA networks are shown in **Data S1**  Data S1. Original data of the 15 ceRNA networks
Genes (1379): FBN2, IGF2R, IRS1, SEH1L, SLC38A5, PPP2R5C, EDN1, PNN, PKN2, ATM, TSPYL1, SELE, ATG3, ACP2, VCAM1, STRADB, RAB28, PTPRJ, CTSL, PISD, CLASP2, GTF2H1, TIRAP, SMARCB1, GRIA1, ANXA1, GSK3B, PTPRK, ENTPD3, SYPL1, THEM4, HDAC4, ADAMTS1, TICAM1, NF2, FOS, DSG2, KLK6, BNIP3, TBCB, USF2, CAPRIN1, PGC, MSH2, RAB5C, IFRD2, MGME1, MAP3K9, PLCXD2, IGF1R, NAA25, RANBP3, SMCHD1, LRRFIP1, CCN1, NCAM1, PABPC1, NCEH1, CLINT1, DAB2IP, MRPS33, NFIA, TGFB3, RP2, API5, EIF2S1, ECHDC1, PDE3A, USP1, VEGFA, PTPN13, TRIM71, AKT1, EP300, DIABLO, RTL1, THRA, RAB27B, SMAD2, CHUK, DPP7, PPL, PPP3CA, SLC1A4, E2F3, MAGEA12, BIRC2, INPP5D, UGT8, GTPBP3, AKAP8, VPS45, ADGRG1, CTNNBIP1, ACVR2A, RHOG, CSHL1, PEX11B, TRMT1, PPARG, DERL1, RNASEL, TNFSF9, SIX1, ZNF622, DCAF7, IGF2, CASP8, ARFIP1, IRAK2, FGA, PDCD6IP, ESR1, HOMER2, CEBPA, TMEM109, CARD8, HOXB8, CIAO1, VPS39, SACM1L, FGB, MDH2, KCNN4, DDAH1, CHD9, NPNT, CDKN1A, ROCK2, MRM1, FGG, RET, HNF4A, DNMT3A, TRAF6, MECP2, PRKD2, SRSF10, PRKAR2A, SLC7A1, PAK1, TXN2, BCL2L11, ATXN1, ITGB8, RRP36, BAP1, LCLAT1, NPAT, TOMM34, TRABD, SOX2, SMARCD2, ZMPSTE24, GDE1, CTNNB1, PTPN1, IL1A, PEDS1, PTGFRN, TCEAL1, IL10, WIPF1, HOXA7, SLC75A1, CDCA7, MPDU1, TMC7, NACC1, CD40LG, CTBP1, PRPF38A, INSM1, HPN, RARG, PAPOLA, COL15A1, MSH3, AGO1, ZEB1, LASP1, ARPC5, ADCY6, LY6K, MED16, PLEC, NARS1, C1orf56, UGT2B28, NT5C3A, CRIM1, FOXP1, EFNA3, COL5A3, KAT2B, STAT3, CFH, S100A9, CHMP2A, ADAMTS9, ONECUT2, SPCS3, CHEK1, SOCS3, CRHBP, PRRC2A, TRIM32, NUCLEOLIN, LRP1, RUNX1, MYT1, PKD2, CBX5, SLC11A2, MEIS1, DMTF1, LMNB2, KLC1, PWWP2A, PTPA, JAK2, NID1, DSP, TOPORS, KBTBD2, TET1, E2F5, ADORA2B, MRPL20, SERINC3, MCL1, ERBB4, SCAMP3, CHD1, DLG5, TLR2, PDGFRA, VAMP3, SOX9, RRM2, SIGMAR1, LAT2, B3GALNT1, ING4, TMEM41B, DIPK2A, NUFIP2, RECK, FZD7, CDIPT, HNRNPD, CBX7, TRAM1, SPDEF, VAMP2, PIPOX, BCL2L1, ATP2A2, E2F1, HSF2, BASP1, CLU, TUSC2, AKAP12, UBE2S, HARS1, PTGS2, TCF4, HIPK3, STAM2, BTRC, IFRD1, MMP24, TMEM59, UMPS, CRKL, IMPDH1, TNFAIP2, ARPC5L, SDCBP, GTF2I, MTAP, RRP1B, RAVER2, TSHZ3, UTP15, VOPP1, CXCL12, IFNGR1, PROX1, CAMTA1, BARD1, SLC7A11, CCDC197, ARL10, PDLIM5, AGR2, PNP, DKK1, TAC1, PTAR1, MTLN, SPTLC1, KLF10, TGIF1, MTNAP1, TUG1, NHERF2, MAPK14, HIPK2, ABCA1, MYO10, SP7, MAGEA2, ARL15, PCBP1, MAP3K10, MMP13, MAOA, CDCA4, GPR160, IRAK1, VSNL1, CPNE6, NR4A2, PIK3R4, BECN1, FOSB, CIAO2A, CCND3, SFRP2, CORO1A, CDK8, TRIM63, FMOD, BIRC3, DPY19L1, ABL1, TACSTD2, ID2, MYRF, TP53BP2, CXCL3, ITGB3, DLC1, GRIN2A, GATA4, IL24, HSP90B1, TP63, SPARC, ARID2, RGS3, KLF13, CDK10, DIO3, TIAM1, CNOT8, NUCB1, NIT1, MYCBP, RAN, TXNDC12, CES1, KHSRP, MPZL1, RPS7, SNX15, PEX13, DDX5, ADPGK, CNPY4, NOB1, FOXO3, CDC25A, CEP63, PSMG1, SERBP1, NUP93, SPRY2, PLAU, NKRF, GRPEL2, MET, RBM19, ST14, SP4, POM121, RAB23, MDGA1, TPI1, YAP1, SERPINE1, MTRR, RING1, CDKN2A, CCND1, MMS19, FARP1, TMT1A, EIF6, SRSF1, IGF2BP2, PRDM1, PLK1, CDKN3, ARID1A, ROCK1, SLC20A1, UVRAG, SLC4A7, SEC24A, DAG1, SLC45A3, GOLGB1, SLC15A1, DNAJB11, H4C1, ANAPC1, IL6R, TMEM87A, SQSTM1, RPP38, CDC25C, HLA-G, ALMS1, AP2M1, CTLA4, TUBB3, ANKFY1, TNFSF11, KRAS, SLC35A4, CNOT4, MKNK2, CD276, ATF6B, HIF1A, PPP3R1, FNDC3B, ATP6V0A1, DET1, DDIT4, CDC7, BDNF, EID1, TMED3, RAB30, BRPF3, ELK1, ABCC4, IL1B, HSPA1B, PGM1, NF1, RACGAP1, SPATS2L, WEE1, ENOSF1, MBNL2, RHOA, TGIF2, BAK1, SEMA4D, EIF3J, NR2E1, EIF4A1, STK3, PODXL, EMP1, RPL29, MID1IP1, FXR2, SYNE2, RASGRP1, TRIP13, SOCS5, BCL2, GNAI2, DNAJC27, KIF20B, CKAP4, PHLDB2, TNPO1, POU4F2, QSOX2, SPRY1, GPD1L, MLEC, DHX57, SYCP1, GLI1, CLIC1, CD46, PIK3R2, TIA1, ACVR1, HIVEP2, DNAJC19, KLK10, P2RX7, CBX1, ASXL2, WNT5A, RCOR1, MSH6, RIDA, TPM2, PRRG4, CCL5, CHORDC1, SERPINB5, RHOB, TFRC, TGFBR2, GDAP1, MTA2, CXCR4, MYORG, PPM1A, PTRH1, DDX3X, G3BP2, HERC6, OMA1, FBXO31, CALCOCO2, HSDL2, E2F2, TNFAIP3, KCNMA1, LDOC1, HARS2, PBRM1, DUSP23, CCN2, BIRC6, ACTA2, MUC1, SCYL1, TJP1, CCL1, DNAJB4, RAI14, MEF2D, RAD51, CREB1, C20orf204, PLEKHA8, PEA15, CCND2, COL1A1, CPEB4, MEOX2, DOCK5, ITGA5, TMED10, PFN2, MAFB, HECTD1, FBN1, CPSF1, PDGFB, LPL, TIMP3, BMP7, GALNT1, GLUL, SMC1A, CSF1, SLC16A10, RCN2, POLD1, WDR6, MEIS2, FN1, PDGFRB, TPPP3, NPTX1, CUL3, COL4A1, LRRC8C, RELN, DLX5, SGK3, BMI1, CXCL2, NAMPT, PIGR, COL1A2, MCM10, NCOR2, SERTAD2, EGR1, HMGA2, WASF3, MAP1A, SPI1, COIL, HOXB7, WNT1, ANLN, GPD1, RHOC, SMAD1, SESN1, PARP8, GEMIN4, STAT1, CARHSP1, SFPQ, SLC25A32, UBE2I, SLC25A22, CCL4, ABCC3, HOXA1, ITGB1, SLC38A2, LTN1, ERBB2, SOCS4, FSCN1, GNA13, FEN1, UCP2, KIZ, RPS6KA5, TMEM43, TENM2, HTR1B, TCF12, DUSP1, EBP, SNAP23, ERBB3, NCOA2, NIPBL, UAP1, ITPR1, MBNL1, RAB22A, MYO6, ATF6, EGR3, DLL1, NCAPG2, SKAP2, ATXN7, STRN, UHRF2, ARFIP2, FADD, HOXD10, ELK3, CCKBR, AFF1, ETV6, CCNL1, APC, ARID3A, SIRT1, GOLGA5, MTX3, CNOT9, RBL1, DDOST, PTPRO, SNAP29, LAMTOR3, TMED2, MLLT1, PELI1, CDKAL1, KMT2A, TAFA1, CPNE8, M6PR, ZNF652, BAMBI, ICOS, GAK, GAPDH, NIPAL2, CD44, NAPG, COL4A2, HOXA9, FMNL2, ZNF208, SLC25A40, PHF20, ODC1, WFS1, MLH1, LAMTOR5, RRP8, S100B, ABCE1, CDKN1B, ABCF2, KIT, CYLD, RAB1B, PCDHB10, SERPINE2, DAP, TGFBR1, SKI, DACT3, FGFR1, TPM1, MAP3K2, TM6SF1, TSPAN8, JAZF1, SEC23A, BACE1, MRPS27, TBCA, JAG1, BTG2, C1D, BRD3, ARHGEF3, NPR3, YY1AP1, SNX1, ZNF175, BMPR1B, GRIA2, ERCC8, WDFY1, NOTCH1, GNL3L, ACTR1A, RTN4, PKMYT1, HELLS, COL3A1, DNMT3B, ZAP70, ANKRD46, HMGB1, PTPN12, SRSF2, ICAM1, NAA15, POGLUT3, KIF22, ID3, BCAT1, TFG, PRKG1, PLAGL2, UBE2J1, LAMC1, SPPL3, DOCK4, SGPL1, ATP2B1, ODR4, FUS, MUC17, ARHGAP32, NRAS, CCNE2, BACH1, MMP1, RXRB, KREMEN2, RFT1, SLC4A10, GLCCI1, CADM1, POLE4, JUN, RAD52, WNT3A, PIK3R1, COMMD9, USO1, POM121C, TM9SF3, SLC35A1, EDNRA, DEMA1, VDR, POU5F1, DAXX, DTL, UGDH, ABCA8, ABCC1, SLC7A6, SLC25A13, LUZP1, DPH1, PPP1R7, NUDT19, HMOX1, MYB, GOLPH3L, EDEM3, PHC2, PTX3, KPNA3, PRKCI, ZNF384, PLK2, MMP15, PPM1D, BCL6, CDC34, GRM7, PSME3, CPAP, RAB2A, NFAT5, LACTB, CPEB2, PHB1, EFNA1, ZIC3, CDC6, MAPK9, TMCO1, IL1RAP, TAF9B, IL1RN, IFI27, TP53I11, CDC42, ARNT, ATAD3B, AP1S1, TMOD3, EIF4A2, SLC25A1, SOD2, NR3C1, PRIMPOL, AP1S2, CNN3, ZNRD2, GEMIN7, EYA4, MAP2K1, FAF1, ARHGAP29, IGF2BP1, CUX1, SNAI2, FABP4, LAMTOR2, ERC1, CDH1, MMP2, RAD51C, MRE11, BET1, RRM1, PYM1, GFM1, CDK5RAP3, ZNF236, GPR137B, TGFBI, LYPLA2, CRK, FLI1, CHIC2, RAB21, CA12, OSGEPL1, CGN, PRPF40A, GADD45A, PURA, ETS1, JUNB, DHX40, KLF4, IKBKE, MAP7D1, RFX1, SETD4, WNK1, UHRF1, FNDC3A, AKAP1, IGFBP3, TNC, RBM4, E2F6, NT5E, THBS1, CREBL2, PDE2A, ARL2, CUL2, EZR, GGCT, ZFPM2, RBM8A, ARID4B, SUZ12, JAK1, SMAD4, MTDH, ATAT1, TWF1, CCNF, ATP5F1B, ID1, SLC35B3, BBC3, CPEB3, SLC7A5, SEC62, TSC22D3, TXNRD1, APAF1, KRT5, AMMECR1, LIN28A, POU2F2, INPPL1, AURKB, PDE12, HMGN1, POLE3, PDGFA, PTPRN2, SOD1, ERLIN2, ERMP1, NCAPG, AMIGO2, CEBPB, IRF4, CDK5RAP1, PPIF, AARSD1, PDCD4, CHRNB1, PTPN7, MAT2A, RABGAP1, CYP51A1, VMA22, ITGA2, YY1, CFL2, ATP10D, SMO, IKBIP, PIAS1, SSR1, RAD23B, HNRNPM, NXT2, DPYSL3, BGLAP, TP53INP1, HOXD8, CDCP1, HOXA10, SRPRB, SLC25A24, DNMT1, PSMD2, WDR82, EZH2, CDK6, KIDINS220, STAT5A, PLAT, HTR3E, ELAVL4, IRS2, SOCS1, PLOD3, MYOC, HOXC13, TAF4B, TOM1, CASC3, EDEM1, PNPLA6, MYCN, DND1, DHFR, FBXW7, FOXP3, CHPF2, MAGEA3, YIF1B, AXIN2, FURIN, NCOA6, CCNA2, ZNF559, IL6, HMGA1, ACTN1, FBXW11, FGFRL1, UGP2, HOXA3, FZD1, HBEGF, ARIH2, JUND, TGFB1, NOTCH2, RAB6A, FZD3, SIAH1, CYP1A1, ISYNA1, PRIM1, RB1, ATP6V1C1, PDHA2, EIF4E, NFIB, XBP1, ACADM, MIS12, CCNA1, PERP, MIB1, AKAP9, SLC38A1, PLAG1, CORO2B, TGFBR3, SLC12A2, IBSP, MDM4, ETS2, WT1, RBMS1, MARCKS, MYLIP, CPT1A, XPA, CBFB, CSRNP3, CSNK1D, CASP6, TPM3, UBE4A, RASD1, FAS, MMS22L, GRN, HRAS, MAP3K12, SLC16A3, TOB2, LATS2, PLXND1, SCAMP1, SOX5, MARS2, CUL4B, ERCC3, ARL5B, AGO4, CCR1, CBLN2, DCBLD2, MAP3K7, CD164, RPIA, HDHD2, NUMB, SLC39A10, AHR, ALG3, P4HB, RUNX3, GATA6, RDH10, SELENOI, GPX7, CDC14A, MAFG, ZBTB10, GPAM, NCOA3, MMP23B, GZF1, DFFA, MED1, SRGAP1, UBAP1, ACVR1B, AURKA, IL1R1, PLAUR, RARS1, ACVR1C, AGO3, CDK2AP1, RAB34, CEMIP2, IL11, MAD2L1, DNAJB1, MOSPD2, PTCD3, UBE2Q1, IPO4, PPP2R2A, CASP3, CCNJ, ZNF302, ELMOD2, ZBTB18, MPRIP, STX7, TGFB2, KRT80, TDG, SNCA, SEL1L, IL32, LDAH, GFPT1, HACE1, HNRNPK, POLR2C, CACNA2D1, KDM1A, CASR, TNRC6A, CD40, ZNF763, ITGA11, EGR2, ATRX, EHD2, HAS2, TMEM184B, GPD2, VEZF1, MAP3K8, PTEN, UBE2V1, NR1I2, B3GALT4, ATP6V1F, RAB40B, RNF144A, NFKB1, ULK3, DCX, MYO1E, KRT7, UBQLN1, HOXA5, WDR44, TNFRSF6B, LRP4, GYS1, CDX2, ABCB9, ADAM12, ZEB2, LOXL2, ABCG2, TP53, SNAI1, FAR1, PPARA, FADS2, NEK4, SOCS2, JARID2, CEBPG, HRH1, CDK1, VTI1B, RAF1, TCL1A, IER3, PIM1, RBL2, HNRNPDL, LIMCH1, AGTR1, ITGA9, HTR2C, DUSP12, ISCU, DCTPP1, SRPRA, SERP1, MYC, FADS1, PDCD6, HSDL1, PRAF2, LAMB3, EIF4EBP1, PTK2, IFIT5, H3-3B, TLE4, BRCA1, CCNT2, BNIP2, REST, ROBO2, AP2A1, RAB9B, CDK2, RAC1, SP1, TWF2, HOXC8, THRB, FAM3C, JADE1, FGF2, DENND6A, MAGEA6, PHKB, FGFR3, ZFP36L1, TAB2, EED, CLOCK, BRCA2, EHD1, ESR2, RERE, UBE2F, MITF, IDH1, SH3BP4, HOXA11, SPOUT1, MAN1A1, HSD17B12, CARD19, BMPR2, KIF2A, EGFR, SMAD5, SP3, LIN28B, SEC11C, TYMS, HSPA1A, CAPZA1, NKIRAS2, RHOT1, NAA40, TTC9C, CUL5, RUNX2, ANPEP, SPRED1, PICALM, NTRK3, PSAT1, MED6, ABHD10, PMS1, NLK, BCL7A, PPAT, DOCK7, EPHA2, ITCH, PPP5C, MAPK1, HES1, CYP24A1, ZNFX1, BCL2L2, ATG9A, SUFU, JMY, NOTCH4, MSI2, PTP4A3, PA2G4, TLR4, FOXO1, NPC1, MEF2C, CASP9, CASP7, NOVA1, ARF4, CLDN1, OTULINL, MSN, YES1, PXDN, RCAN1, ADIPOR2, POLD2, NFE2L1, PRMT5, PANX1, MATR3, KRT85, KLF5, BMF, RGS2, KIF23, HPF1, CDC14B, NT5DC1, GALNT7, C1QBP, PCDH8, RHEB, MLLT11, SHOC2, ATP11C, GORASP2, MRPS24, FRG1, DICER1, MMP16, TRIB3, DIPK1A, CEP72, KCNS3, TERT, STMN1, LIF, CDK4, G3BP1, HYAL3, TSPAN3, SLC35F6, IKBKB, TNFRSF10A, CYP1B1, NEFM, GALT, SLC30A1, MAPRE2, ARHGDIA, SPRYD4, MERTK, ELAVL1, SAMD10, CHAF1A, CDKN1C, DZIP1, ALCAM, PAFAH1B2, MXI1, ANAPC16, CDH2, RASA1, CCNE1, CXCL8, RDX, TSPYL2, TIMM8A, F2, ACTG1, MAP3K1, SOX4, CAPG, ADSS2, PDK1, FGF7, DMD

Column: mmc2.xlsx-Pr-target
Caption: in Figure S3. The original data of the 15 ceRNA networks are shown in **Data S1**  Data S1. Original data of the 15 ceRNA networks
Genes (1080): FGG, IFI27, WIPF1, JMY, KIDINS220, WNT3A, VMA22, VPS45, RRM1, CDC25C, UBE4A, NFE2L1, RAB21, SIX1, EZR, RUNX3, TCF12, AFF1, BCL2, POU5F1, ADPGK, HTR3E, BMI1, CGN, WDR6, FAS, MAGEA12, CDH2, C1orf56, CREBL2, SIGMAR1, TJP1, TSPAN8, EDN1, COL1A1, COL4A2, RAB28, RBL2, TGFBR1, CCN1, SLC35B3, IER3, PPL, WT1, MMP15, EP300, RAD23B, SLC16A3, SKAP2, ZEB2, CSHL1, RPS7, CDC25A, CDC34, GTF2I, C20orf204, RAC1, LOXL2, IL10, CDK4, PDCD4, FGB, MAT2A, RBM8A, ONECUT2, USO1, PDLIM5, SLC15A1, FOSB, YAP1, SPCS3, RAB30, SUZ12, PTGS2, SEC62, CHORDC1, GPD2, HMGA2, UBQLN1, PAFAH1B2, MAFB, GPAM, IFRD2, CDKN3, ERBB4, UGT8, UGT2B28, SLC25A24, RUNX1, NOTCH4, DCBLD2, MAPK9, CEMIP2, DHFR, HYAL3, MGME1, PTP4A3, MIS12, GFPT1, BMF, ADCY6, AGO4, ODR4, KLC1, NKIRAS2, KLF5, TAF9B, TAFA1, ID1, HSDL1, MMP24, CD40LG, MPZL1, DDOST, PKD2, DUSP12, TPI1, CASP3, AXIN2, PANX1, DNMT3B, KLF13, EED, TAB2, POLE4, MYB, NPAT, DLL1, HSPA1B, SELE, PRIM1, GNAI2, AKT1, HOXC13, ARL10, AP1S1, AMIGO2, MEF2D, SP3, RAVER2, PSME3, CSNK1D, HOXA5, UGP2, HOXA9, SLC12A2, NOB1, ATP6V1F, STAM2, ZNF622, ATXN7, ATP6V1C1, KREMEN2, RERE, MTA2, ARL2, CD164, TGFB3, RARS1, KRT5, SLC39A10, HOXA10, EDEM3, EGR3, P4HA2, KCNN4, ADAMTS1, SGPL1, RAD51, ZNFX1, HOXB7, ZAP70, ETS1, HOXD10, YES1, FLI1, SP7, SLC16A10, DDIT4, ICAM1, ADAMTS9, HMGB1, GPD1, TRAM1, LRP4, ATAD3B, PRKCE, WNT5A, GRIN2A, SMAD1, LIF, PRDM1, DAG1, CXCL3, TUG1, MAGEA3, MSI2, RTL1, UBE2S, TERT, NAA25, SLC7A5, DAP, MMP1, NUDT19, BCAT1, CDKN2A, TPM2, PPM1D, CYP1A1, PLAGL2, PLAUR, FAM3C, CDK5RAP1, NPR3, IGF1R, F2, DUSP1, NFAT5, FURIN, MRM1, HOMER2, TLE4, TIRAP, KRAS, P4HB, PPP2R2A, MSH3, NXT2, VTI1B, DTL, UAP1, AKAP1, SLC38A5, MRE11, NLK, MARCKS, PDE12, KLK10, CORO2B, RELN, MAP3K2, CSRNP3, NRAS, MYCN, NXN, CLU, DNAJB1, VEZF1, CEBPG, KLF4, SPPL3, SAMD10, KIZ, ABL1, IKBIP, SH3BP4, E2F5, ELAVL4, CHD1, PPP1R7, KMT2A, ARHGEF3, SMC1A, IRAK1, ITGB1, STAT1, TP53INP1, LYPLA2, ITGA5, SLC38A1, FSCN1, RDH10, HSF2, RRP1B, VPS39, G3BP1, IFIT5, ARID1A, CALCOCO2, GLUL, CPEB2, CHIC2, ERMP1, NCAM1, SFPQ, ROCK2, ZBTB18, NEDD4, KCNS3, MAP1A, MAN1A1, FZD3, FZD1, VCAM1, E2F3, CCNE2, ATF6B, KRT80, ISCU, S100A9, PXDN, CBLN2, NCOA3, IGF2R, TLR4, NUP93, CHAF1A, BNIP2, CADM1, C1D, GEMIN7, STAT5A, IDH1, ARHGAP29, TMEM59, BCL2L11, HOXA3, PLEC, SUFU, SNCA, CAMTA1, IRAK2, LAMC1, PHKB, TCEAL1, IFNGR1, RBL1, RNF144A, MAP7D1, NT5E, DOCK5, NAPG, CNOT4, PLCXD2, DKK1, MAP3K7, CLDN1, CPNE6, GRIA2, IKBKE, MATR3, TPPP3, LDOC1, LIN28B, PTPRN2, CAPG, TIMP3, MAP3K12, NUCLEOLIN, TICAM1, PDHA2, PLAG1, IL6R, WNK1, PLXND1, GYS1, MBNL2, SEMA4D, HNRNPM, CDK2, RFT1, ACTG1, HSP90B1, CASP6, RCAN1, MCM10, ACVR1, FOXO3, CDK6, SHOC2, GLI1, HNRNPK, TCF4, DHX57, NEK4, CPEB4, CFH, CCNF, ANXA1, CDK1, DET1, ITGB8, PRPF38A, IGF2, LY6K, NPTX1, MLLT1, KRT7, TSC22D3, BAK1, PICALM, MSH2, DHX40, TCL1A, ERBB2, TUBB3, HOXA11, RABGAP1, MYO10, ANAPC1, IGF2BP2, TBCB, RCOR1, DPY19L1, PTPN1, IMPDH1, SESN1, EYA4, TGFBR2, STAT3, LCLAT1, PCBP1, PTPN13, MAPK1, ABCC4, BIRC2, JARID2, YY1AP1, RHOC, BNIP3, HPF1, ELK1, ATM, ABCB9, ABCC3, HDAC4, SEC11C, GATA4, SLC25A1, ZIC3, PPAT, PLEKHA8, NUFIP2, GPR137B, SOD2, CORO1A, AGO3, CCN2, CHEK1, EFNA3, GDAP1, UGDH, SPI1, TNFAIP3, MAGEA2, RB1, SLC4A10, KDM1A, POLR2C, MDH2, CUL2, RAB6A, DFFA, IL6, MYT1, FBN2, SLC4A7, GOLGA5, LMNB2, TM6SF1, PABPC1, MEF2C, TMED3, PROX1, DERL1, H4C1, GZF1, DEMA1, GLCCI1, SDCBP, SOX9, HMGA1, YY1, ARPC5, SLC35A4, GALNT1, EHD1, MTLN, RAI14, MLLT11, RAB2A, NOTCH2, PIGR, DAB2IP, CRIM1, POM121, HELLS, MYO1E, CLOCK, MUC17, CTLA4, IFRD1, CIAO1, E2F1, GRM7, HSPA1A, PRKAR2A, THBS1, JUN, LTN1, SYCP1, FOXP3, MARS2, MTX3, TRIB3, H3-3B, HNF4A, ANLN, GAPDH, PISD, SQSTM1, AP2A1, GRN, AKAP8, RARG, BMPR2, ANAPC16, NFKB1, RET, DICER1, RRM2, RAN, NR2E1, PRMT5, ICOS, ZFP36L1, ATP11C, PPP3CA, BIRC6, GPX7, MITF, FGF2, TMEM87A, GADD45A, LASP1, DACT3, ATP6V0A1, PLK1, NCOA2, HIPK3, PSAT1, REST, DIABLO, TTC9C, SPTLC1, ARF4, MDM4, IGF2BP1, MAPRE2, KIT, DNAJB11, BRD3, TRIM71, CLASP2, ATG9A, MRPS27, ID2, ZNF208, CEBPB, PPARA, EDEM1, CASP7, CD46, APAF1, FNDC3B, RASA1, CCKBR, IL11, RGS2, TXNDC12, TP53BP2, CARHSP1, DCAF7, CNN3, ASXL2, RAB5C, ARFIP1, CCL4, NFIA, DDAH1, RHOA, CCNL1, DAXX, ENOSF1, LPL, MDGA1, SYPL1, ARL15, EIF4A2, AURKB, SLC7A6, SETD4, LAMB3, RAB27B, NPC1, ZNF175, ABCG2, ALG3, NTRK3, HSD17B12, FMOD, RAB23, FADS1, TUSC2, MMP2, GPD1L, FOXP1, PNP, FGA, MYO6, CBFB, SPARC, BTRC, MSH6, ATXN1, SLC25A32, ID3, EGFR, HACE1, CBX7, PLOD3, MED1, RTN4, BCL6, BCL2L1, COL3A1, ZBTB10, PODXL, CRKL, NT5C3A, PYM1, ODC1, NPNT, ULK3, PIM1, ATP2B1, CTNNB1, BECN1, HOXC8, PTPN12, PFN2, CIAO2A, RAB9B, DSG2, MYRF, ZNF652, CASP8, BARD1, POU4F2, BCL2L2, ITGA2, CDH1, API5, LIN28A, TMED10, PBRM1, CBX5, OSGEPL1, BTG2, FBXO31, NKRF, CLINT1, PRRG4, RPS6KA5, TNPO1, G3BP2, ETS2, IL1A, ACTN1, CD44, TLR2, MEIS1, PPP3R1, ITGA11, DUSP23, APC, PIK3R1, FEN1, IL1RN, ATF6, ITGB3, MMP16, FBXW11, RPP38, CDIPT, CCND2, FADD, TGFB1, PDCD6, UBE2I, SLC35A1, BDNF, CNPY4, MAP3K8, TMEM184B, NOTCH1, RP2, CRHBP, TNFSF11, FN1, CSF1, MTAP, BACE1, ACTA2, SLC30A1, ITCH, CUL4B, CCL5, SP1, AGR2, CBX1, FXR2, SERPINE1, HIPK2, PERP, AHR, GAK, NOVA1, NEFM, DMD, PAK1, EIF4E, MTDH, CNOT9, MCL1, PDE3A, TACSTD2, MAPK14, SERTAD2, CASP9, IGFBP3, LRRFIP1, MAP3K9, E2F2, PPP2R5C, NIPAL2, CYP24A1, RRP36, TMC7, USF2, FUS, ATP5F1B, CREB1, ZNF763, ACTR1A, CPSF1, IBSP, HRAS, CDK10, SMO, CYLD, AP2M1, PRRC2A, EZH2, BRCA1, IL1B, PKN2, ROCK1, KPNA3, EHD2, FBXW7, MYLIP, CUL5, TFRC, MLEC, MET, FARP1, E2F6, RAB1B, GGCT, ARID4B, CDKN1A, MAP2K1, ADGRG1, FNDC3A, BMPR1B, VSNL1, MYC, LRRC8C, TNFRSF10A, ADSS2, BRCA2, SOX5, WNT1, RBM4, MMS19, PIK3R4, FOXO1, RHOG, ABHD10, NCOR2, C5orf15, STMN1, TOPORS, COMMD9, UVRAG, GSK3B, IRF4, TFG, TXNRD1, SNAP29, ANKRD46, SOCS2, JUND, PTGFRN, NUCB1, GATA6, RHOB, SOX2, CDC42, SLC20A1, PGC, ADAM12, MTRR, PEX13, MMP13, MED16, CCNJ, SPDEF, CHPF2, SLC35F6, EDNRA, ISYNA1, MAP3K1, CDKN1B, MERTK, FGFR3, VAMP3, SRGAP1, ATRX, SIRT1, IL1R1, TWF1, PTX3, THEM4, LDAH, CKAP4, FBN1, SLC25A13, MAFG, UBE2V1, ARHGAP32, CFL2, MRPS33, ADIPOR2, PA2G4, SMCHD1, TAC1, EID1, MBNL1, GNA13, FZD7, SMAD5, CCNA2, ZNF302, SLC38A2, IRS2, GRPEL2, VAMP2, BBC3, TP53I11, MIB1, MYCBP, HSDL2, PPM1A, HIVEP2, KAT2B, PTPRJ, PIAS1, ESR2, SPRY2, BAMBI, PDGFA, TNC, VDR, PNN, ZMPSTE24, KLF10, TRMT1, BIRC3, CUL3, FAR1, SLC11A2, PDGFB, NIT1, PEDS1, AURKA, SERPINE2, DLC1, WDFY1, CDKN1C, SNX15, IRS1, CCL1, SNAP23, RAB34, SLC7A1, DNMT3A, ARIH2, KIF22, BCL7A, NCAPG2, SCAMP3, PTPA, SERINC3, CDKAL1, KCNMA1, HTR2C, FOS, STRADB, NR4A2, BAP1, TOB2, UBE2F, DNAJB4, ERBB3, POM121C, PPIF, ARHGDIA, LUZP1, THRB, RIDA, COL1A2, KIF2A, MUC1, MYOC, CXCL12, ACADM, SMARCD2, VEGFA, GEMIN4, HIF1A, TNFRSF10B, SERP1, BMP7, SOCS1, POLD2, ESR1, ERC1, MEIS2, TMOD3, DPH1, RXRB, ACP2, TP63, ZFPM2, GPR160, UBE2J1, THRA, IKBKB, SMARCB1, ST14, WDR82, UHRF2, IPO4, CES1, CDC7, PIPOX, ABCC1, COL5A3, CCND1, CCND3, PPARG, CCNE1, SFRP2, DOCK7, ZNF384, MSN, CDX2, TNFSF9, JADE1, PTEN, ALMS1, MEOX2, JAG1, AGO1, CCR1, SEH1L, ACVR1B, RBM19, POU2F2, B3GALT4, TRIM32, PEX11B, CXCR4, RPL29, SOCS4, JAZF1, SELENOI, DNMT1, RHOT1, RUNX2, DNAJC27, BRPF3, HLA-G, HOXB8, ITPR1, HNRNPD, ZNRD2, COL4A1, SLC45A3, EFNA1, PARP8, HBEGF, RAF1, SGK3, FGFR1, XPA, ATAT1, DDX5, STX7, PRIMPOL, AKAP12, PAPOLA, RCN2, TENM2, TP53, CDC14A, RECK, AMMECR1, TNFRSF6B, FABP4, MED6, CYP51A1, RRP8, MAD2L1, TSPAN3, CACNA2D1, ZNF559, MMS22L, ACVR1C, PTRH1, SLC1A4, PGM1, CLIC1, CDK2AP1, PHC2, ACVR2A, NT5DC1, SRSF2, SPRYD4, WEE1, SYNE2, DPYSL3, ERCC3, SMAD4, RASD1, PLAT, FRG1, CDCA4, PTPN7, KLK6, JAK1, USP1, CCDC197, MECP2, TMCO1, TNRC6A, AKAP9, CDK8, CTNNBIP1, ARL5B, ZEB1, MTNAP1, CPEB3, LRP1, CDC14B, COIL, PHLDB2, PRPF40A, IL24, GALNT7, NF2, NAA40, SERBP1, PHF20, CHRNB1, HPN, TOMM34
